Gene lists read by software from the paper's tables and supplementary files (Rummagene). Names were converted to human gene symbols, whatever the organism studied; row order is not kept.

Genes (147): RGN, MCCC2, CMPK1, AQP1, NIBAN1, PC, VCL, APOA1, PITPNA, DLD, TUBB, NDUFS4, GPX3, UQCRC2, ACADVL, TGFB1I1, ACADS, ACAA2, NDUFV2, ANXA2, DPP3, KPNA4, MMUT, GAPDH, GPX1, ACTC1, SBSPON, IVD, PHB2, CD81, PSMA5, DECR1, IDH3A, TGM2, CTSD, LIPE, TUBB3, NDUFB10, ACADL, ACSL1, HBB, UQCRFS1, CRAT, CORO1B, GSTM3, NDUFC2, XPNPEP1, AARS1, CPT1B, GLRX3, PPA1, PTGIS, SDHA, TIMM50, SHMT1, GNB2, CPT1A, PSMB2, UQCRHL, ME1, SOD1, RAB11B, PDHA1, UQCR10, NDUFAB1, COQ9, ACTR3, C3, HOGA1, NDUFV3, COX6B1, UCP1, FBLN1, ATIC, PRDX3, GLUL, DLAT, AIFM1, HSPE1, NDUFA10, ACADM, COL18A1, DPYSL3, C1QBP, DBI, ABHD5, ITGB1, ETFA, APOA2, OAT, HADHB, RAB18, LIMS1, PHB1, NDUFS1, PRKAR1A, PRKACA, PDHB, PDIA3, PSMB3, CLIC1, ACO2, COL6A6, HADHA, LRP1, HNRNPD, YWHAQ, NCAM1, ECHS1, MYLK, NNT, NDUFS2, ARPC3, PSAP, SUOX, UQCRC1, PCCA, SUCLA2, LONP1, FGA, PRDX4, IMMT, GPD1, ATP1B1, ATP2B4, GSTP1, CS, ACAT1, MCEE, FH, L3HYPDH, HNRNPF, ACTR2, BLVRB, NDUFS3, GPD2, MTCH2, ENO1, CYC1, PNP, MAOA, MDH2, PCK1, PPP1CB, OGDH, COX4I1, RAN
Column: pone.0187752.s001.docx-0-Abbreviation
Caption: (base 2) -transformed intensities of proteins in each sample were plotted (Figure A in **S1 File**)  Proteome profiling supplementary information.(DOCX)  Click here for additional data file

Genes (154): H2AZ1, MCCC1, DLD, ELOVL1, UQCR10, ACADVL, DPP7, HNRNPD, TLN2, ALDH7A1, ATP5PO, FGG, GAPDH, NDUFB9, ATP5PD, ASRGL1, TF, CFL1, GSTM1, PRODH2, SLC27A2, AKR1A1, FABP3, RPL23, ATP6V1H, SUCLA2, IDH2, STAT3, ETFA, GLUD1, ANK3, S100A6, GCDH, FASN, FH, FBP1, SUCLG1, REG3A, MPST, LAMP1, IMMT, HPD, PCCA, BCAT2, SDHA, OGDH, GPX3, CRYM, HPX, DLST, SPTBN1, TKT, ATP5F1A, TWF1, ENO1, ACO2, CLTA, ECI2, PRDX3, NME2, MYO6, RPS12, ACLY, TPP1, ACAA1, SMURF1, GNB2, ALB, PSME3, TMLHE, SDHB, YWHAZ, HSPA5, DMGDH, APOA1, ATP6V1G1, TUBB, MT-CO1, DSP, SERPINF1, GSTZ1, SLC25A20, RPS11, G6PC1, SCPEP1, SOD2, FMO3, HIBADH, PGD, ACSL1, VDAC1, PSAT1, PSMA5, PC, ECH1, ALPL, AMT, RPS8, SLC16A1, YWHAH, HP, TSC22D1, PPP2R1A, UQCRC2, ADHFE1, DAB2, ACSS1, GPX1, NDUFS2, PCCB, PRKACB, ATP5F1B, GOT2, PHB1, SLC25A11, ACAT1, HSPE1, NDUFV1, LDHB, APOE, VTN, PTGR1, ALDH4A1, GOT1, ARPC5, PDHB, ACADS, YWHAQ, ACTG1, HBB, PRDX6, NNT, EPHX1, COX4I1, CRK, ECI1, NDUFA8, RGN, ALDH8A1, ALDOA, HSD17B10, TRIM3, GNAI2, SUCLG2, ITGB1, FABP5, AASS, CALB1, PHB2, HNRNPK, LRP2, C3, YWHAE, AMACR
Column: pone.0187752.s001.docx-1-Abbreviation
Caption: (base 2) -transformed intensities of proteins in each sample were plotted (Figure A in **S1 File**)  Proteome profiling supplementary information.(DOCX)  Click here for additional data file

Genes (114): MT-CO2, FAH, SORD, HNRNPU, IMMT, EEF1D, CPT1A, CORO1B, TCP1, ACLY, ALDH2, NDUFA2, MGP, HP, DES, XPNPEP1, CTSB, IMPA1, IQGAP1, VIM, TGFB1I1, MYLK, AGT, ATP2A2, OXCT1, PSAP, APOA2, TST, DYNC1H1, PARVA, PNP, TTR, GCSH, CRYL1, ALDH3A2, FBLN1, ACTN4, NIBAN1, RPN2, SPR, DPEP1, VCP, HIBADH, SEPTIN7, NCAM1, AK3, TNS1, TLN1, ACE, NNT, NDUFAB1, APOA4, CCN5, STIP1, VDAC3, GDI1, LMNB1, PRKACA, HNRNPD, DDT, AK1, ANXA5, OAT, LIMS1, LOX, EEF2, MTHFD1, PPP2R1A, GPX3, LAMA4, PYGB, YWHAE, PKM, HSP90AA1, PPP2R2B, SCPEP1, CUTA, PRKAR1A, P4HB, FBLIM1, DCTN2, CLTC, ASL, TUBB, ATP5PO, CCT3, RPS21, ME1, PTBP1, PHB2, ACTN1, LMNA, FMO3, GNB2, SORBS1, PSMA2, IVD, LIMS2, GCLM, UCP1, PSMC4, HSPA4, STK26, HK1, VCL, HNRNPF, DDX39B, FERMT2, CAP1, BLVRB, TUBB4B, PDIA3, AMBP, ACTR3
Column: pone.0187752.s001.docx-3-Abbreviation
Caption: (base 2) -transformed intensities of proteins in each sample were plotted (Figure A in **S1 File**)  Proteome profiling supplementary information.(DOCX)  Click here for additional data file

Genes (141): SLC25A3, HP, SOD2, CKAP5, YWHAH, TUBB, SARDH, CYB5A, GAMT, LRP2, ACAA1, ABAT, NDUFS3, TF, PRODH2, GSTZ1, PRDX5, PC, ALDOA, CRYL1, COX6B1, C3, ATP5F1B, NPM1, CALB1, UGT1A1, ALB, AKR7A3, GGT1, YWHAB, RAB11B, PSAT1, EIF4G3, PICALM, CSRP2, ASS1, OGDH, RPS8, MYO6, TUBA4A, ACO2, ALDH2, EEF1D, TXNL1, GSTP1, C9, GNAI2, LDHB, ACTC1, CP, TKT, HPRT1, H2AZ1, EIF3J, GOT2, NUP155, PRKACB, ECHS1, ITGB1, PCBD1, IQGAP1, S100A6, TGM2, MSN, DDC, SDHA, HSPA8, HSD17B10, DMGDH, AP2A2, ALDH4A1, ENO1, HPX, UQCR10, UGT2B7, S100A1, SLC25A20, ASRGL1, CAPZA2, MCCC1, AMT, SFXN1, RGN, CD47, REG3A, PGK1, ACTG1, DAB2, COX4I1, PKLR, GSTK1, ACSS1, IDH2, NRAS, ETFA, PRDX3, GLUD1, GPX1, CRYM, SHMT2, SLC3A1, HBB, AASS, NDUFS7, HSD11B1, SLC1A5, GCDH, HPD, NANS, LAMC1, ANK3, HNRNPD, AMACR, ITIH4, NNT, AK3, FERMT2, TMLHE, DSP, DAO, TALDO1, ALDH7A1, TLN1, ATP6V0A4, SDHB, EPHX1, ALDH6A1, NDUFS2, VDAC1, FGB, NDUFS1, ALDH8A1, CLIC4, MT-ATP8, ACAT1, ADHFE1, FBP1, ECI1, CA1, SCPEP1, G6PC1
Column: pone.0187752.s001.docx-4-Abbreviation
Caption: (base 2) -transformed intensities of proteins in each sample were plotted (Figure A in **S1 File**)  Proteome profiling supplementary information.(DOCX)  Click here for additional data file

Paper: PMC5679573
